Paper: PMC5404285
Source: Rummagene, which extracts columns of genes from supplementary tables. Genes are given as human symbols even where the study used another organism, and not in the table's order.

Column: 12014_2017_Article_9148.nxml--Protein_symbol
Caption: fluid detected an extensive list of 770 non-redundant proteins, given in the Additional file **1**  Representative list of proteins detected in the intraschisis fluidRDH14SGCESTK26TENM1ALMS1ZFP90GRIN1QSER1ESCO1KIF4AMSCTBC1D32SIGLEC7PRICKLE4INSRHEPACAMKIAA1147CAMSAP3CAPN1ANKRD24
Genes (20): ALMS1, ANKRD24, CAMSAP3, CAPN1, DENND11, ESCO1, GRIN1, HEPACAM, INSR, KIF4A, MSC, PRICKLE4, QSER1, RDH14, SGCE, SIGLEC7, STK26, TBC1D32, TENM1, ZFP90

Column: 12014_2017_9148_MOESM1_ESM.xlsx-Sheet1-Unnamed_2
Caption: fluid detected an extensive list of 770 non-redundant proteins, given in the Additional file **1**  Additional file 1: Table S1. Complete list of proteins detected in the intraschisis fluid
Genes (763): A1BG, A2M, ABCC3, ABHD14A, ABI3BP, ACO1, ACOT11, ACTG1, ADAD1, ADAMTS1, ADAMTS12, ADIPOQ, AFM, AGA, AGAP9, AGO4, AGRN, AGT, AGXT, AHSG, AKR1B15, AKR1C3, ALB, ALDH6A1, ALDOA, ALMS1, AMBP, AMOTL2, ANG, ANGPTL1, ANGPTL7, ANK1, ANKRD24, ANXA1, ANXA5, AP3D1, APLP1, APOA1, APOA2, APOA4, APOB, APOC1, APOC3, APOD, APOE, APOH, APOL1, APOM, APP, ARAP2, ARF1, ARFGEF1, ARHGAP10, ARHGDIA, ASAH1, ASB8, ASS1, ATF7, ATP5F1A, ATP6AP1, ATP6AP2, ATRN, ATXN7L1, AZGP1, B2M, B4GALT1, B4GAT1, BAZ2A, BCL9, BDH2, BEAN1, BHMT, BIRC6, BLVRB, BMP1, BOD1L1, BPIFA1, BTBD8, BTD, C1QA, C1QB, C1QC, C1QTNF3, C1R, C1RL, C1S, C2, C3, C4A, C4B, C5, C6, C7, C8A, C8B, C8G, C9, CA1, CA10, CA2, CA9, CACNA1E, CACNA1H, CADM1, CADM4, CAMLG, CAPN1, CAPZB, CASS4, CBR1, CCDC152, CCDC88A, CCL23, CCN2, CCT6B, CD14, CD244, CD44, CD59, CDH13, CDH2, CDH4, CDSN, CEBPG, CELSR1, CELSR2, CEP162, CEP290, CFAP54, CFB, CFD, CFH, CFHR1, CFHR2, CFI, CFL2, CHGA, CHGB, CHI3L1, CHI3L2, CHL1, CHRDL1, CHST12, CHSY1, CIAO3, CIB4, CKAP4, CKB, CLEC3B, CLN3, CLSTN1, CLU, CNTN1, COCH, COG3, COL11A1, COL15A1, COL17A1, COL18A1, COL1A1, COL1A2, COL2A1, COL5A1, COL6A1, COL7A1, COL9A1, COL9A2, COLEC12, COMP, COTL1, CP, CPAMD8, CPE, CPLANE1, CPN2, CPS1, CRABP1, CREG1, CRISP3, CRK, CRTAC1, CRYAB, CRYBB2, CRYGB, CRYGC, CRYGD, CRYGS, CRYM, CSF1R, CSPG4, CSRNP1, CST3, CST6, CST7, CTBP2, CTBS, CTHRC1, CTSB, CTSD, CTSH, CTSL, CTSZ, CUTA, DAG1, DBT, DCD, DCP2, DDAH1, DDX54, DEFA1B, DENND11, DGKK, DHX29, DICER1, DIP2B, DIPK1C, DKK3, DMBT1, DNAH1, DNAH11, DNAJB11, DNASE2, DOCK7, DOP1B, DSC1, DSC2, DSC3, DTX3L, ECM1, EEF1A2, EFCAB13, EFEMP1, EFEMP2, EFNA5, EHBP1, EHHADH, EIF4A2, EIF4G2, EIF5A, ELN, ENDOD1, ENO1, ENO2, ENPP2, EPDR1, EQTN, ERMN, ESCO1, ESD, F12, F2, F5, FAAP24, FABP5, FABP7, FAH, FAM3C, FAR1, FASN, FBLN1, FBN1, FBXO40, FCGBP, FDXR, FETUB, FGA, FGB, FGFBP2, FGG, FKBP1A, FLG2, FLNC, FLT1, FMN2, FN1, FRZB, FSCB, FSCN1, FSIP2, FSTL1, FSTL3, FSTL5, FTH1, FTL, FUCA1, FUCA2, GAA, GAPDH, GAPDHS, GAPVD1, GAS1, GC, GFAP, GFM1, GFM2, GGH, GLI2, GLIPR2, GLO1, GM2A, GMIP, GMPR2, GNPTG, GNS, GOLGA6L19, GOLM1, GOT1, GPI, GPLD1, GPNMB, GPR37, GPT, GPX3, GRIN1, GRIP2, GSN, GSTP1, GYG1, H1-3, H2AX, H2BC18, H4C2, HABP2, HBA1, HBB, HBD, HBG1, HBG2, HEATR6, HEBP2, HELZ2, HEPACAM, HEXA, HEXB, HFM1, HGFAC, HIP1, HLA-DRB1, HMGCS1, HP, HPS1, HPX, HRG, HSF2BP, HSPA5, HSPB1, HSPB9, HSPE1-MOB4, HSPG2, HTRA1, HYI, IDS, IGF2, IGF2BP3, IGFALS, IGFBP2, IGFBP3, IGFBP5, IGFBP6, IGFBP7, IGLL1, IGLL5, IMPG1, IMPG2, INPP1, INPP5F, INSR, ISLR, ITGB4, ITIH1, ITIH2, ITIH4, ITIH5, ITM2B, ITPR1, JCHAIN, KCNH8, KCNK18, KIAA0319L, KIF27, KIF4A, KIF6, KIF7, KIR2DS4, KLHL27, KLK11, KLKB1, KNG1, KNTC1, KRT1, KRT10, KRT13, KRT14, KRT16, KRT18, KRT2, KRT3, KRT4, KRT5, KRT6C, KRT9, KSR2, LACRT, LAMP2, LAP3, LBP, LCN1, LCN2, LDHA, LDHB, LDHC, LDLR, LEFTY2, LFNG, LGALS1, LGALS3BP, LGALS8, LLGL2, LMAN1, LMAN2, LMAN2L, LMBR1, LOC102723407, LOC102723996, LOC102724652, LOC102724971, LOC400499, LOX, LRCH4, LRG1, LRP1, LRP2, LRRIQ3, LSAMP, LTBP2, LTF, LUM, LUZP2, LY86, LYNX1, LYST, LYZ, MAML3, MAN2A1, MAN2B1, MAN2B2, MAP3K19, MAP7D3, MAPKAPK5, MARCKS, MASP2, MDH1, MDH2, MED12, MEGF8, METRN, METRNL, MFAP2, MFAP4, MGAT1, MIF, MINPP1, MIS18BP1, MLEC, MMP2, MMRN2, MSC, MSLN, MST1, MSTN, MTREX, MYH15, MYO16, MYO5C, MYO7A, MYOC, NAA40, NAALADL1, NAGLU, NAPA, NAV1, NBEA, NBEAL2, NBL1, NCAM1, NDUFV3, NEGR1, NELL2, NEU1, NID1, NID2, NNT, NOXA1, NPC2, NPVF, NR1I3, NRCAM, NRXN2, NSUN7, NTAN1, NTM, NUCB1, NUMA1, OAF, OPTC, OR2W1, ORM1, ORM2, OSM, OTUD1, OXCT1, OXNAD1, PAK6, PAM, PAPPA2, PARK7, PATJ, PCDH12, PCDHB5, PCMT1, PCOLCE, PCP4, PCSK1N, PCSK2, PDGFC, PDIA6, PDZD8, PEBP1, PEBP4, PEDS1-UBE2V1, PELO, PER2, PERM1, PFKM, PFN1, PFN2, PGAM1, PGK1, PGLS, PGLYRP2, PGM2L1, PGR, PHKB, PIGR, PIK3AP1, PIK3IP1, PIK3R2, PIP, PKM, PLA2G15, PLA2G6, PLD4, PLEC, PLEKHA5, PLG, PLS3, PLTP, PLXDC2, PLXNB2, PNP, POLR3D, PON1, PPCDC, PPIA, PPIB, PPIC, PPT1, PRDX1, PRDX2, PRDX6, PRG4, PRICKLE4, PRKCSH, PRNP, PROCR, PROS1, PRR23D1, PRR4, PRSS1, PRSS35, PSAP, PSMA6, PTGDS, PTPRS, PTPRZ1, QPCT, QSER1, QSOX1, RAB5B, RAF1, RANBP9, RAP1A, RARRES2, RB1CC1, RBM15B, RBP1, RBP3, RBP4, RDH14, REL, RELN, RLBP1, RNASE1, RNASE4, RNASET2, ROCK1, ROCK2, RPF1, RPS27A, RPTN, RRAGB, RTBDN, S100A7, S100A8, SAA2-SAA4, SACK1B, SAGE1, SCG2, SCG3, SCGB1D2, SECTM1, SELENBP1, SELENOP, SEMA3A, SEMA4B, SEMA7A, SERPINA1, SERPINA3, SERPINA4, SERPINA5, SERPINA6, SERPINA7, SERPINB6, SERPINC1, SERPIND1, SERPINE2, SERPINE3, SERPINF1, SERPINF2, SERPING1, SERPINI1, SETD9, SETDB1, SGCE, SH3BGRL, SH3BGRL3, SH3TC1, SHBG, SHISA5, SIAE, SIGLEC7, SIRPA, SLC12A1, SLC35B3, SLC45A4, SLC8A2, SMARCA4, SNAP25, SOBP, SOD1, SOD2, SOD3, SORCS1, SOS1, SOWAHA, SPARC, SPARCL1, SPATA31C1, SPATA31E1, SPECC1L, SPOCK1, SPON1, SPP1, SPTAN1, SRP72, ST6GALNAC3, STK26, STX1A, SUCLG2, SUN1, SYCP3, SYDE2, SZT2, TALDO1, TAOK2, TBC1D1, TBC1D2B, TBC1D32, TBC1D8, TBL1X, TBL1Y, TCN1, TCTN3, TDRD12, TECPR1, TENM1, TEX12, TF, TFAP2E, TGFBI, TGFBRAP1, THBS1, THBS4, THOC7, THY1, TIMP1, TIMP2, TMEM120A, TMEM132A, TMEM198, TNC, TNFSF12-TNFSF13, TNRC6B, TOPBP1, TPI1, TPP1, TRH, TRIM25, TTR, TUBA1A, TUBA1C, TUBB2B, TXN, TYRP1, UBE2NL, UBR5, UBTF, UNG, USH2A, USO1, USP37, USP39, VAMP2, VAMP8, VASN, VGF, VIM, VMO1, VSIG4, VSTM2A, VTN, WDFY4, WDR87, WFDC2, WIF1, WNK2, XIRP2, YIPF3, YWHAE, YWHAQ, YWHAZ, ZFP90, ZG16B, ZNF254, ZNF280A, ZNF350, ZNF385C, ZNF567, ZNF568, ZNF7, ZNF880, ZSWIM8, ZYG11B
